Paper: PMC4350639
Source: Rummagene, which extracts columns of genes from supplementary tables. Genes are given as human symbols even where the study used another organism, and not in the table's order.

Column: main.pdf-3-Unnamed_0; main.pdf-4-Cytoplasmic_Intensity; main.pdf-5-Nuclear_Intensity
Genes (5): PSMB10, TAP2, TAP1, PSMB8, PSMB9
